Paper: PMC8432578
Gene lists read by software from the paper's tables and supplementary files (Rummagene). Names were converted to human gene symbols, whatever the organism studied; row order is not kept.

Column: NIHMS1737383-supplement-2.xlsx-D30-gene
Caption: stage lung disease with pulmonary fibrosis requiring lung transplantation (clinical details provided in the **supplemental data**)
Genes (220): NACA RPL38 HMGB1 CD320 RPL26 ITPKA PPIB COMMD6 BRI3 MYDGF EZR RACK1 NDUFC2 RPL34 GGH EWSR1 CTSC C1QBP POLR2L ABCA3 BSG COL11A1 NFKBIA CD63 FDPS EEF1A1 FKBP2 LRPAP1 MT-ND6 H2AZ2 RPL17 GABRA2 GJA1 PGC COX7A2L UQCRQ AQP3 SLC22A31 EBP ARF5 LY6E SLC25A4 RPS14 FDFT1 MT-CO3 CXCL5 SEC11C RPS4X BTF3 COX6C SLIRP RPL18 ATF4 MKNK2 RPS3A THBS1 KRTCAP2 RPL13 NDRG1 KATNBL1 NRN1 HSPD1 KRT18 SERINC2 PRDX2 CALM2 PCBP1 PRDX1 SNX3 CCNI TUBA1B DHCR24 RRBP1 CXCL2 RPS6 TMBIM6 MTUS1 RPS21 MT-ND3 SFTPB ACTB RPS19 KRT19 ANKRD11 SNRPG RPL15 SBF2 CD59 RPS27L TINAGL1 ANXA1 FASN DDOST NME1-NME2 RPS27 CFL1 SLC25A5 SPINT2 RPS15A HSPE1 PRKDC ACAT2 CCND1 RPL10 RPL5 ADAMTS1 EIF1 RPS29 SFTPA1 CKAP4 BCAP31 VEGFA LSS KLF6 MAN1A1 SFTPA2 RPS18 CYBA CADM1 BUD23 RPS5 NDUFA13 PON2 SNRPB ATP5MC1 TIMP3 DBI TPI1 MT-ND4L EIF5A RPL36 RPL39 RPS8 PGRMC1 GSTP1 PDIA3 VIM TUFM AREG DDIT4 CCNG1 NAPSA MFSD2A HSPA8 AOPEP CD9 RNASE1 TPT1 MRPL3 SQLE EIF1AY RPLP0 RPN2 RPL7 MANF RAN HNRNPA1L2 SFPQ EREG HMGCR RPL24 TESC FTH1 EPCAM RPL36A APLP2 NDUFB9 SOD1 TAGLN2 ETFB FADS2 SERPINH1 MT-ATP6 SRSF7 RPL35A RPL31 CYCS SELENOF RPL41 NFKBIZ FXR1 MGST1 VSIG1 PRDX4 TM4SF1 H2BC12 MLEC HILPDA SMC4 RPS10 RPL11 PLEKHJ1 HNRNPA2B1 MIF RAB11FIP1 KRT8 CLDN7 MT-CO2 LPCAT1 GOLGB1 MT-CYB ANKRD45 FTL CENPF EIF3E WDR45B EIF4A1 FADS1 CPM CEP85L HNRNPA1 GAPDH PHF14 LDLR RPL12 RPL29 S100A6 H2AZ1 RPL9 ITM2B

Column: NIHMS1737383-supplement-2.xlsx-D113-gene
Caption: stage lung disease with pulmonary fibrosis requiring lung transplantation (clinical details provided in the **supplemental data**)
Genes (1084): POU6F2 ITM2B RPS28 ERH NEU1 LAMB2 SNRPE PARM1 WFDC3 SPTBN1 ERBB2 CACYBP PRKCA SQSTM1 RPS8 ACYP1 CDC42EP3 NUDT1 ESCO2 RPL23 CP RPSA2 TGOLN2 FURIN MAGED2 PPIF TMC6 ARHGDIB PTPRF SPCS2 OSMR RPSA GNS N4BP2L2 ZFAND5 IRX2 SON PDGFRL PSAT1 LRP6 COMTD1 NOP56 NHP2 KIF22 RFC5 USE1 KIF20B SLC25A6 SLIRP RPS18 MIPEP MZT1 TXNRD2 NTMT1 RPL23A S100A6 ANKRD45 TFAM CD47 EMP3 ESYT2 NUDT15 SLC9D1 ARHGEF38 DIAPH3 RPLP1 MAZ NPM1 RRBP1 PPIH SC5D CANX RNASEH2B MDH1 HINT2 DNMT1 H1-5 ACP1 PDIA3 TET1 SQLE UBE2T RNASEH2A MTHFD1 VKORC1 TUBA1B NACA ARL4A RHOBTB3 WIF1 EDN1 IGFL2 EXOSC7 DEK ERBB3 RPN1 POLR2L TGFBI FEN1 IARS1 RPL9 DDX17 MCM6 NSMCE4A TPP1 NDST4 TMEM179B GCAT PSAP ELAPOR1 ACO1 MRPL39 VIM RPL32 CDKN1C CENPK RPL28 MRPS9 NPC1 PGP NETO2 B4GALT1 SGO1 NIBAN1 ITM2C ANXA2 UQCC2 TRAP1 TINAGL1 EEF1A1 SDC1 CTSB RFC2 MAP1B SNRPG TOR1AIP2 SREBF1 GULP1 LRPPRC POC1A CLTC AOPEP FILIP1 ATP1B1 PRDX1 IRAK1 TM4SF1 NUDC NREP TMA16 CHD6 CENPM PON3 NRBP1 RPS21 TSFM UPF3B ILF2 FNDC3B RPS27A MET RPL26 TNFRSF1A SMC3 WWTR1 FBL EIF3L CLDN18 LSM5 PXMP2 HOPX PLAAT3 NCAPD3 ALAS1 COL2A1 WDR18 PCYOX1 HNRNPA2B1 STMN1 PCDH17 FADS2 APEX1 SRCAP ERO1A BIN1 ACAA2 SNRPD1 FBLIM1 KRT8 OCLN HLA-DQB1 MRPL3 CDK1 MRPS34 PBK FGL1 HPRT1 DDX39A KCNN4 PLK2 ANKRD65 GK SGMS1 RNASE1 CDCA3 WDR86 SLPI C9orf152 MGAT4B ANP32B SHISA2 KLHL23 CBX1 CCNB1 CLDN6 HMGB3 DLGAP5 DSP F3 SLC6A14 TMSB4X STAT3 FTL FAM217B NECTIN4 PCNA RPS20 WFDC2 BTF3 CAPN8 ELL2 CENPF VAMP8 CDH1 RPL27 CHD2 SNRPD3 PARK7 RTKN2 ID1 LDHB LMAN2 TMEM160 VRK1 CALHM6 DLC1 LIFR MAL MAPK3 PRC1 STOML2 MYL6 TUBB COPS3 NDUFAF2 FAM174B NDUFS6 PJA2 EIF4EBP1 RPS5 LSM10 CNIH4 DNAJC9 IGF1 ORC6 MYBL2 RPL10 EMP2 HNRNPAB RPS9 CD164 QSOX1 CSRP2 MAP1LC3B SDC4 CCNA2 MT-ND4L NXT1 GTSE1 ALOX15B RPS27 ITGB3BP TSTD1 RPL35A RPL7 SP5 LSM2 UQCRH AKR1C1 ASPM LEPROT LPL NDC80 RPS13 RPS15A ATP2B4 LAMP2 USP1 AGPAT2 GRN MT-ATP8 B2M PSME2 MAGED1 LRRK2 MYDGF HDGFL3 GJA1 COX7A2L HEXB SSR1 F11R EBNA1BP2 SRSF2 CDCA4 ASF1A XRCC5 BRCA2 HNRNPA1 LRP10 MSH2 FHIT RAC3 ASAH1 IER3 SOX9 CDT1 SCARB2 ZBED1 CIBAR1 CAPN2 CXCL17 RPL22L1 ARL4C MRPS6 SLC3A2 SFTPD PFKP CTNNB1 RPL38 CAPG PSMB6 CEACAM6 SUSD2 RPL4 C1QL2 ADISSP NDRG1 CMTM6 UCHL1 GTPBP6 RPS19 RPS23 HMGA2 SNRPA1 CD59 GPC3 RPL37A H4C3 AURKB LRR1 LY6E APOE ERP29 EXOSC8 SBF2 YBX1 GOLGA4 FBLN1 CCT2 BCAT1 TAPBP RPS4Y1 PGM2 MXD4 RPL6 RAD51C CTNNBL1 NCAPD2 SHISAL2B SET EIF5 APRT TIMM10 RFC4 LRP1 GPATCH4 P4HA2 FCGRT RRM2 ADAM9 UBE2H HLA-B DTD1 LGALS1 HMGA1 TPX2 ARL6IP5 MMP24OS CKS2 TUBG1 CENPH SCP2 LAMB3 RPL31 FLNB C16orf89 C1QBP LYRM4 SETD7 SNRNP40 ERP27 DSG2 TMED10 DTYMK ABCE1 GPX8 BUB1B HADH HSPB1 ZBTB43 IRX3 TMEM150A P4HB TSPAN4 ZDHHC21 ADSL TCIM SNX5 LSR MRPL12 RPL36 LONRF2 MSMO1 ENC1 EXOSC9 GLRX5 SRSF7 OGA MTUS1 PEG10 FANCI KIF1A ARFGEF3 TNFSF10 GGT5 NPTX1 WDR43 RPL8 BNIP3L CASK UBC PDAP1 SAC3D1 ATP8B1 GPR160 PSIP1 SERF2 HAUS1 POLR2J3 ANKRD12 SSBP4 GASK1B PA2G4 H2AX PTPRE MRPS2 KLHL24 MRTO4 ACTL6A NOP58 PAXX ABCA3 ISG20 CST3 CYCS MT-CYB FOXM1 RPL13A DPY30 RPL19 SKA2 ETV4 ATAD2 TALDO1 PPM1G IGF2R HSD17B12 CKS1B APLP2 GPN3 UTP18 LIMCH1 RPL37 NAPSA CMSS1 USP22 ENO2 NUCKS1 CRACR2B LDLR LSM3 RPL27A IL6ST MSH6 NOTUM NASP SRM CHI3L2 MVP KNSTRN NECTIN3 GPNMB TM9SF2 MYOF ATAD5 ECHDC3 OS9 LAMP1 QPCT HLA-E ABCG1 SERBP1 BTG1 PATJ IMPA2 MRPL34 RPLP0 SURF4 BIRC5 CCT4 FAM13A MLEC IRS1 H2AJ RPL11 LMNB1 DUT SUPT16H SPC25 MTAP RPL39 EIF5A PGF SNRPB NME1 VMP1 RPL29 AQP5 MND1 TMEM87A NUDT16 ECE1 MEST MSN FASN DSCC1 CDC20 RAB32 ACSL1 PGC FTH1 SEMA3C ID3 MAGOHB AKR1C2 H3C4 FH CTSD UBE2C RSL1D1 H1-10 CDKN3 SLC75A1 CCT5 EZR MRPS26 GOLGB1 GSTP1 PSMA4 AKR1C3 JUN CLSPN MYEOV IFRD2 RAN MEX3A SMC6 RPS3 RAB11FIP1 POLR2I NUF2 EIF2AK2 PAM NOB1 GNL3 MYH9 SAMD1 HNRNPH3 HAT1 CTSZ SEC62 TCERG1 DNAJC3 PTGES3 NRP1 KNL1 TMEM106C CNBP MIS18BP1 DBF4 RPL7A CLNS1A RPS12 RPS4X SPINT2 JUND SSR4 SOX4 CCDC85B SFTPC HSPE1 CCNB2 FANCL SLC34A2 RPS2 RPS27L CHPT1 CTSA TANC2 BMP3 TMEM59L ESD CWC27 GAMT PACSIN2 ABHD2 MUC1 DPP7 ZKSCAN1 RPN2 KNOP1 ATP6AP1 LASP1 FABP5 RRM1 FN1 CENPW NPEPPS XBP1 CEBPZOS KIF15 MGME1 NUCLEOLIN CKB MRPL52 ATXN1 TRMT112 SRSF3 SLC25A5 HSP90B1 UBE2S H2BC12 RPL13 BRI3 CLIC1 PSMG1 CCDC125 CENPE CCDC34 TCOF1 SMS PTTG1IP KIF11 TMCO1 DGAT2 ZNF503 RPL39L FOSB RPS25 THBD FOXC1 SFTA2 RPL10A RPL5 RRP1B ZC3H15 CEBPD GLB1 HMGB1 PRDX4 PAICS IER2 WDR91 CCT7 NPM3 TMBIM6 IGF2 SPDL1 CENPU RPL22 LSM7 MCM7 RPS3A DYNC1H1 DHCR24 GMNN GSDMD MDH2 BCL6 PKDCC TUBB4B NR4A1 SERINC2 RPL41 HSPA8 ATP6V0E1 PAWR RPL3 PHB2 RPS7 TIMP3 AR PPP1R14C HNRNPC LIPH ELMO1 PTTG1 POLR3K RPS6 TACC2 SFTPA2 RPL36A CEP78 NUSAP1 C1GALT1 EIF3F SNRNP25 CFAP68 TMEM245 ANOS1 SMC4 SFN SLC38A2 PRKDC MRPL1 RUNX1 TMEM165 GLUL SEC24D FKBP2 AKAP13 RNF145 GPRC5C ZWINT HMGB2 DDOST TM9SF3 LGMN TXNIP CD81 SLBP PPIB UGCG DYNC2I2 DCTPP1 TFPI KCNMA1 RPL21 SMC2 AFF4 CNN2 HLA-C CAMK1D RPS24 PHLDA1 DRAM1 GANAB NUCB2 CCT8 SERINC1 TPM1 MAD2L1 TUBA1A ABCC4 H1-0 SLC16A3 MAL2 SASS6 CDK6 KPNA2 MACF1 IER5L CHEK1 TMC4 GALNT2 RPL14 PRTFDC1 HHIP RPS29 SLC25A3 TACC3 SLC22A31 ASF1B SCEL SDR16C5 HLA-A MCM4 AGR2 CEBPZ GEMIN6 MAF DEPDC1 RPA3 DST TMEM45B ERRFI1 TYMS TMEM59 DUSP4 HEXA NOPCHAP1 ODC1 MKI67 ATP1A1 CCT3 RPL34 NHSL1 NDUFA8 DYNLT2B B3GNT7 MYL12A IGFBP5 SERPINF1 RPS16 TMPO RSL24D1 GDF15 RACK1 MXRA7 BCL2L12 AFF3 CLDN7 IMP4 PTMA SCD ATP6AP2 PLK1 H1-3 CD46 CKAP2 NSMCE1 NPC2 YIPF3 ARMCX3 TOMM40 IMPDH2 GCSH SIVA1 RHOA FGFBP1 KIF2C HILPDA POLD2 HELLS IGFBP7 KMT2C GTF2I BANF1 TK1 TMED4 IFT27 UCP2 RABAC1 CTSS ATP6V0A1 SLC38A1 AURKA ATP5MC3 RBFA BLTP1 LSM4 CRLF1 MDFI TREM1 CYBA RPLP2 SCIN ATF4 CCDC14 CD9 CAVIN2 LPCAT1 ATP5MC1 RPS11 CNPY2 SPARC GINS2 IQGAP1 MGMT EEF1E1 ALDH7A1 MLPH RPL18A ITGA3 RPS26 ANKRD18B CTSH GOLM1 ACSL3 APP CMTM7 CDC6 ABCC3 HMMR HMGN2 HJURP KLF5 HIF1A DPP4 CD63 SMARCA5 VPS13C FBXO5 MALL CORO1A LYAR MIS18A NOS3 PSMB2 RMI2 RNF128 ORMDL2 LAMB1 GSN CHAF1A NTHL1 CPSF3 HNRNPR RPL30 H1-4 PCBD1 ADAMTS1 PLD3 COXFA4L2 GNG4 RPL17 STARD10 OPTN STEAP4 CENPA DUSP8 CENPN DHRSX UBXN4 RPS10 MAN2A1 SLC12A2 EFEMP1 SGO2 SFTPA1 RRAS SEC61A1 GGCT TFF3 CDCA2 SORBS1 TMEM98 ALYREF PGK1 EMC3 NRK MCM10 CCT6A RPL35 RPS14 PNPT1 STOM PSRC1 SNRPF FAU FAM184A GOT1 VPS37B NCAPG SCNN1A KIF23 ARF4 FOS SNX25 HERPUD1 MRPL11 AHCY LPP SELENOS CBS ISYNA1 LSM6 TXNL4A KIF2A SEC11C NCOA7 SARAF PTP4A2 OLFML3 RNASEH1 MGST3 METRN METTL26 DKC1 RPL15 RAD51AP1 TNFRSF12A DHFR CXCR4 EEF1B2 FAHD2A SPTSSA SDF2 SFTPB MAGT1 FAM161A DHRS7 SLC43A3 ERGIC3 CSTB HSPD1 S100A11 ATIC PFDN2 BRIX1 EPAS1 RPL12 MCM3 ETS2 H2BC9 PRDX5 CSE1L H2AZ1 WSB1 PRELID1 SPINT1 PIGT C2 YWHAQ DYNC1LI2 S100A10 SERPIND1 TTC3 PCLAF IRF2BP2 HSPA5 SPRY1 ADAM15 FILIP1L SESN3 KATNBL1 SSRP1 IDI1 MRPL17 ADAMTS6 RPS15 CTNND1 MACC1 SMC1A TMED2 TENT5A AKR1B1 RPA2 CD55 TOP2A TRIM28 PHGDH RANBP1 LGALS3BP TMEM18 COPA PARP14 C1orf116 PRMT1 ALCAM DUS1L RHOBTB2 RPL18

Column: NIHMS1737383-supplement-2.xlsx-D114-gene
Caption: stage lung disease with pulmonary fibrosis requiring lung transplantation (clinical details provided in the **supplemental data**)
Genes (1049): YWHAB SFTPA2 SREBF1 TCIM OAZ1 TMEM87A MACF1 DENR CFL1 PCBP1 ATP5PO CDH1 LSM7 UBE2D3 EGR1 H3-3B NPM1 RPS9 PDAP1 CLU PSMD4 RPL18 SRRM1 SFTA2 PEBP1 TNFRSF12A TMEM59 OLFML3 MGST3 CRLF1 RPS15 SELENOK CD81 SLC25A5 SPAG4 GSN SERF2 TM4SF1 RPL17 SORL1 NDUFB4 P4HA2 RPS19 ETV4 CALM3 TMEM165 ZFP36 EIF3E CCNG1 FN1 LRATD2 CDC42 ABCF1 RPL22L1 SERPINH1 RSL24D1 EIF4G1 PET100 TOMM7 DARS1 TMEM45B ENO1 ATP5F1B STRA6 EEF1B2 SEPTIN7 HSPA5 UBE2C RRBP1 RHOBTB3 ALCAM FADS2 NCOR2 ATRAID ATP5IF1 MFSD2A CALM1 COA4 NDUFA2 CSRP2 TRIR COX7A2L SNRPB2 PLTP BCAT1 MARCKS NDUFC2 JUN DMKN MLEC SRSF2 LAMB3 RNASEH2C UBC PHB2 RPS3 RPL37A VAPA COL18A1 NDUFC1 RNPS1 SSR4 FABP5 GFRA1 MDK TRIM2 IQGAP1 TIMM13 NDUFV2 POLR2I DNAJB11 TPI1 SLC25A3 ATP5F1D EFNA4 CDK1 ERBB2 RPL8 PARP1 RPSA2 THBS1 ZNF292 PABPC1 ANAPC11 SFTPD CCNB2 MRPS6 TFG RPS5 CTSD ATP5MC3 SLC2A1 NDUFA13 HSP90AA1 COX5B C16orf89 TXNDC17 RPL39 COX8A SEC61B QPCT DUSP4 NUDT4 MDH1 MYL6 CYTL1 PSMB2 CD9 COX6B1 CMTM6 F11R ADH5 CETN2 STT3B DDRGK1 SFT2D2 IER2 CXCL3 SELENOT MT-CO3 SNU13 HILPDA OCIAD2 SEC62 CXCL17 ARL6IP5 SUB1 SNRPD1 HLA-C ERBB3 SOX2 FAM184A HINT1 SMAP1 IDI1 RSL1D1 SLC22A31 EIF4H MAPK1IP1L MORF4L2 SF1 NUCLEOLIN ACSL1 PDCD6 PRELID1 EEF1D TAPBP MT-CO1 AKR7A2 CCT4 COL2A1 TBCB SNRPE TMEM179B UQCRFS1 RTN4 CCT2 ABCA3 RAB13 EIF3G KTN1 CNPY2 POLR2H PIGT NDUFA8 S100A16 RAB25 RPS27 PTGES3 EIF4A1 TMCO1 EIF2S3 SRP72 RPL41 PLP2 C11orf58 NMU PPIB CEBPD HNRNPA0 SUCLG1 MRPL54 RPS27A MANF HNRNPD DEK SSR1 RPL21 CPS1 TMEM50A LAMP3 SET GADD45GIP1 PCOLCE COMMD6 RPL5 MGST1 PCBP2 CD63 MAL TUBA4A STC1 TMEM132A TPM1 NDUFS6 SDC1 SDCBP FKBP1A EGFL7 NFKBIA SCARB2 TMEM9 ORMDL2 HMGCS1 NONO PPA1 TMC6 BNIP3L CNIH4 PRMT1 SRSF3 GPAA1 SLC1A5 U2AF1 PHLDA1 ENY2 HIGD2A HACD2 C1QBP LY6E RNF145 HNRNPA3 NDUFB10 IFNGR1 PLD3 ATP1B3 TUFM JPT1 ADAMTS6 ALDOC NECTIN2 EIF3H MAN2A1 C2 ARHGDIA GUK1 SLC25A6 HNRNPK UBA52 TMEM205 SSB NSA2 IGFBP5 KIF1A RPS8 LSM2 DSTN CENPF TAF1D ANXA2 RAN ILF2 AP3S1 MRPL3 KPNA2 RTN3 TUBA1A ECHS1 ATP5MJ AREG SPATS2L KRTCAP2 GSTP1 CKS1B LMO4 PKM LSM5 CXCL2 SLC6A8 RPL35A SRSF5 ITM2C SUMF2 PIP4K2C RPL23A NREP COX5A DAZAP2 POLR2E HNRNPR CTSA PERP RPS4X PXDN HMGN1 RPL34 RTF1 PPP1CC NDUFS4 RPA3 NDUFAB1 GPRC5A TMSB10 REEP5 VDAC1 NEDD8 ADAM15 ARLN RPS4Y1 APOC1 LPCAT1 TUBB4B RPS27L GABARAPL2 DNAJC15 SLC7A11 CLNS1A TCEAL8 CCT5 ATP5MF AKR1C1 SUMO3 RAC1 POMP CD59 HSP90B1 PTMA CCT8 SEC11C PA2G4 EID1 PRDX1 RHOBTB2 IGF2 CFDP1 CAPZA2 THRAP3 DAD1 PFN1 AP1S1 SFN PTHLH LEPROTL1 GALNT2 CD46 DDT DPCD IFITM3 ACSL3 CIRBP MT-ND1 YIPF6 SIVA1 TECR DYNLRB1 ATP6V0E1 WFDC2 RPS15A RHOA SFTPA1 LAMTOR4 ELAPOR1 MT-ND5 PTTG1 PPP1R14C SREBF2 BCAM ERP29 KCNMA1 PPP1R10 SRP9 NAP1L1 EIF3K UQCRH RPL36AL CCND1 XRCC6 ENO2 RPL10A ZNF503 SH3BGRL3 ALDOA ATP6V1F PPDPF UBE2I NR4A1 SRP14 SRSF7 EIF3D BBLN PDE7B ATP5MC1 LDHB SOX9 RPL9 MYDGF DPYSL2 MRPL23 RPL6 MRPS26 ISYNA1 PSMA4 ROMO1 PFDN2 ECE1 LIFR EDF1 RPSA ELF3 H4C3 ZNF90 RPL12 DBI NAPSA EIF4E UQCR10 KRT19 EIF2S2 PFN2 CHLSN C12orf57 UBL5 FAAP20 NEURL1B EIF3M SUSD2 FAM162A TRAF4 FSCN1 BNIP3 CEACAM6 MACC1 UQCRC2 CKB PSMB4 PSMB5 RPL26 SUMO2 MUC1 RPS24 SLC3A2 CASK RPL30 PPIG UBE2N CKS2 PPIA MDH2 OCIAD1 IP6K2 ALOX15B APOE RPS6 KLF5 NUDT16 MESD SKP1 HES1 PNRC1 SCNN1A FDPS SPINT2 SERBP1 TALDO1 ETV1 PNISR EEF1A1 SLC6A14 AGPAT2 PLK2 ABCC3 NDUFS5 SCD YBX3 SHISAL2B TM9SF2 EIF1 RPL24 SH3BGRL WDR83OS TCEAL4 SDR16C5 AQP3 SFTPC LIPH ATP5F1C TBCA DDX3Y PDCD5 CITED2 RPL37 TM2D1 EMC3 RER1 COX17 LGMN ST13 RPS28 CLDN7 SERP1 POFUT4 TREM1 ALKBH7 NDUFA5 MYL6B UGCG RPL11 CYB5A MMADHC FOS RABAC1 LMNA AP2S1 WIF1 PRKAR1A AURKAIP1 LAMB2 FKBP2 PSMB7 ATP5PB ARPP19 COX6A1 MAN1A1 CRABP2 HMGB3 BAD FTL GSTA4 TENT5A SNRPD2 NDUFS7 SNRPD3 EIF5A CYP1B1 RNF180 POLR2F RBM8A RPL32 DPP7 ARPC3 WDR91 PSMB3 RPL29 SELENOF ATP5MC2 BTF3L4 NIBAN1 GRINA LSM4 PPP1R1B CYCS TET1 OLA1 NDRG1 RPS3A YWHAZ PPP1CA HMGB2 YIPF3 GJA1 SDC4 RPS20 RPL3 PFDN4 EIF1AX GRN YWHAQ COX7B SNRPB TMA7 KGD4 ATP5PF LAMP2 FLNA RPLP2 PAICS RPLP1 NOP10 SNRPF PPP1CB BIRC5 SRSF9 FKBP3 PSMB1 PCMT1 MRPL22 COXFA4L2 ZC3H15 TTC3 PGF ATP5F1A SLC75A1 C19orf53 PNCK UFC1 CD151 CANX IRF2BP2 VGLL4 ARL6IP4 CA9 SOD1 KRT8 FAU H2AJ HSPA9 GPRC5C RPS2 NPTN TSPAN6 SLC16A3 MT-ND4L TNFRSF1A UQCRB MAGED2 NUSAP1 HMGA1 TCEA1 BEX3 CXCL8 ESD ERH MT-ATP6 HDAC2 ACP2 NPC2 ATP5MK POLR2J RPL7A PSMA5 RBX1 UXT UBE2L3 PMAIP1 PSENEN OST4 DUSP1 FCGRT MLF2 METAP2 NBEAL1 HSPD1 PFKL MYL12B RPS14 ABCG1 IGFL2 GADD45A SLC38A2 FOXC1 B3GNT7 BRK1 LPAR6 SPARC HNRNPC DDX18 ANP32A CLTA KLF6 UBE2V2 PGAM1 PCNP BCAP31 DCTN3 FURIN CEMIP2 TPGS2 RBM3 TATDN1 UQCRQ TUBA1B RPL27 RIT1 HNRNPM RAB7A CAMTA1 PSMC3 CERS2 PRDX2 RNF7 PSMB6 POLR1D SEC61A1 TFPI COX6C MZT1 DGUOK PAIP2 MAP1B TXN IMPDH2 ITGB1 SFTPB RBIS SGMS1 AP2M1 ANAPC16 MT-ND3 RPL28 CBX3 NUCKS1 ITM2B BLOC1S1 STMN1 H2BC12 ARF1 GDI2 TXNL1 CD47 RPN1 ENC1 SH3YL1 COPZ1 CLDN3 CIAO2B F3 DPY19L1 NEU1 RPL15 EIF3F TCEAL9 H1-10 SAP18 ANXA5 PCBD1 RPL36A CCNB1 SPCS3 BLVRB TM9SF3 AGR2 RPS12 HACD3 TIMP3 NAA38 APRT CCNI BANF1 GAPDH EMP2 RPS10 PRDX3 FUCA1 FREM2 TOMM20 MZT2A ITGA3 RPL14 TOR1AIP2 ZNHIT1 KRT15 CTNNA1 PRDX4 PGLS SPTAN1 HNRNPA2B1 GPC3 RBM39 CAPZB KCNN4 LIMCH1 ATP5PD CD164 TPM3 RPL18A SELENOH TAGLN2 FAT1 ECH1 PTP4A1 PFDN5 GASK1B SLPI MRPS21 FGL1 SPINT1 RPL7 CCNB1IP1 MRPS33 CLIC1 DCXR RTRAF PGK1 UBB PROS1 B2M THOC7 SYF2 PMF1 CTSH LRP10 RPL27A RPLP0 FOSB TMEM256 S100A10 CDKN1A GPX4 TMBIM6 MZT2B ACAT2 RPS18 DDIT4 DHCR24 SF3B5 CPVL LAMTOR5 LGALS3BP SNX3 NACA FASN ATP5F1E TMSB4X STOM CNBP HLA-A EIF3L SMARCA5 SAT1 SHMT2 SSBP1 TACSTD2 SELENOS RPL36 DHRS7 TUBA1C ZFP36L1 H3-3A STMP1 CCDC47 NDUFB2 EMC4 CCT7 AK2 MT-ND4 SAR1A RPL23 RPL31 DSP CALM2 RPL38 BTF3 ANP32B ATP6V0B HNRNPDL RPS25 NDUFA3 HSP90AB1 KRT18 TGFBR2 CYBA CNN3 HMGB1 RACK1 EGLN2 PLAAT3 NME1 DNAJC8 EFNA1 PARK7 SPTBN1 FLNB PHGDH FBL ENSA NDUFA1 ADAMTS1 S100A11 MRFAP1 YBX1 DYNLL1 NIPSNAP2 CHPF PCDH17 AKR1C2 CSNK2B CCDC14 UBE2S RANBP1 NPDC1 RPL35 LTA4H RPL22 SUMO1 MT-CYB RAB11A NOSIP LMAN2 LSM3 TPT1 FAM13A CXCR4 RSRC2 PEG10 SLC34A2 KHDRBS1 SEC61G CST3 CDK2AP2 RAB5IF MORF4L1 RPS11 BTG1 CD99 NECAB3 HNRNPU TRMT112 RPL10 HSBP1 RPS13 PSMA1 LDHA LYPLAL1 LAPTM4A AKR1B1 SPCS2 UBE2D2 SCGB3A2 TPD52 PPP2R1A PARM1 EPCAM GRPEL1 PAM RPL13 RPL4 RNASE1 PRDX6 TUBB SREK1IP1 HSPE1 EIF3I CCT6A TSTD1 METTL26 SF3B6 S100A6 RPL13A NOP53 MIF ATF3 EIF6 CTSZ HNRNPA1 MRPL11 EIF4A2 RPS29 TOP2A XRCC5 SCAND1 PIN1 HLA-B PHPT1 PABPN1 VDAC2 TFAP2B CADM1 CHMP5 FBLIM1 STEAP4 PCLAF PTRHD1 SURF4 YWHAE RPL19 BUD31 SYNCRIP XBP1 NHP2 MT-CO2 SELENOW IGFBP7 CXCL1 ELOB PTMS RPS16 ATP2A2 HMGN3 KRT7 RPS7 MVD WDR45B MRPL51 ZNF714 MRPL57 RPS23 ATP5MG RGS1 PSMD8 JUNB POLR2G COX7A2 ATP1A1 GDF15 ATP6V1G1 POLR2L SLC35B1 DYNLT1 KRT10 CDC20 CHDH SPCS1 GOLM1 PCSK7 PGC EIF2A RPS26 SF3B2 ADM
